Paper: PMC9405341
Gene lists read by software from the paper's tables and supplementary files (Rummagene). Names were converted to human gene symbols, whatever the organism studied; row order is not kept.

Column: antioxidants-11-01571.nxml--Protein
Caption: inflammatory cells in degenerating discs implies that these proteinases are linked to IVDD [81,82,83]. **Table 2**  Proteolytic MMP genes associated with ECM degradation in IVDDMMP1MMP2MMP3MMP7MMP8MMP9MMP10MMP13MMP14MMP26MMP28
Genes (10): MMP10, MMP13, MMP14, MMP2, MMP26, MMP28, MMP3, MMP7, MMP8, MMP9
